Gene lists read by software from the paper's tables and supplementary files (Rummagene). Names were converted to human gene symbols, whatever the organism studied; row order is not kept.

Genes (60): ABRAXAS1 AKT1 AKT2 AKT3 ALK APC AR ARAF ARID1A ATM ATR AURKA AURKB AURKC AXL BAP1 BARD1 BCL2 BRAF BRCA1 BRCA2 BRIP1 BTK CCND1 CCND2 CCND3 CCNE1 CDK1 CDK12 CDK4 CDK6 CDKN1A CDKN1B CDKN2A CDKN2B CHEK1 CHEK2 CREBBP CSF1R CTNNB1 DDR1 DDR2 DICER1 DPYD EGFR EIF1AX EMSY EP300 EPCAM ERBB2 ERBB3 ERBB4 ERCC2 ESR1 EWSR1 EZH2 FANCA FANCC FANCD2 FANCG
Column: sj-docx-1-tam-10.1177_17588359241290482.docx-0-ABL1

Genes (60): FANCL FANCM FBXW7 FGF19 FGF23 FGFR1 FGFR2 FGFR3 FGFR4 FOXA1 GNAQ GNAS HDAC1 HRAS IDH1 IDH2 IGF1R IGF2 IGFBP3 INPP4B IRF1 JAK1 JAK2 JAK3 JUN KDM5C KDM6A KDR KEAP1 KIT KMT2D KRAS LATS1 LATS2 MAP2K1 MAP2K2 MAP2K4 MAP3K1 MAP3K4 MAPK1 MAPK8 MCL1 MDM2 MET MLH1 MRE11 MSH2 MSH6 MTOR MUTYH MYC MYCN MYD88 NF1 NF2 NFE2L2 NOTCH1 NOTCH2 NOTCH3 NOTCH4
Column: sj-docx-1-tam-10.1177_17588359241290482.docx-0-FANCI

Genes (61): NRG1 NTRK1 NTRK2 NTRK3 PAK2 PALB2 PARP1 PARP2 PBRM1 PDGFB PDGFRA PDGFRB PIK3CA PMS2 POLD1 POLE POLQ PPP2R2A PRKCB PTEN RACK1 RAD21 RAD50 RAD51 RAD51B RAD51C RAD51D RAD54L RB1 RELA RET RHEB RICTOR RIT1 RNF43 ROS1 RPTOR SDHB SETD2 SMAD4 SMARCA4 SMARCB1 SOX2 SPOP SQSTM1 SRC STAT1 STK11 SUMO1 SYK TERT TOP2A TP53 TP63 TSC1 TSC2 TSHR UGT1A1 VHL XRCC2 ZBTB16
Column: sj-docx-1-tam-10.1177_17588359241290482.docx-0-NRAS

Genes (99): ABL2 ACVR1 ACVR1B ADGRA1 AGO2 AHNAK2 AKT1 AKT2 AKT3 ALK ALOX12B AMER1 ANKRD11 APC AR ARAF ARFRP1 ARID1A ARID1B ARID2 ARID5B ASXL1 ASXL2 ATM ATR ATRX AURKA AURKB AURKC AXIN1 AXIN2 AXL B2M BABAM1 BAP1 BARD1 BBC3 BCL10 BCL2 BCL2L1 BCL2L11 BCL2L2 BCL6 BCOR BCORL1 BCR BIRC3 BLM BMPR1A BRAF BRCA1 BRCA2 BRD2 BRD3 BRD4 BRIP1 BTG1 BTK CALR CARD11 CARM1 CASP8 CBFB CBL CCND1 CCND2 CCND3 CCNE1 CD274 CD276 CD79A CD79B CDC42 CDC73 CDH1 CDK12 CDK4 CDK6 CDK8 CDKN1A CDKN1B CDKN2A CDKN2B CDKN2C CEBPA CENPA CHD2 CHD4 CHEK1 CHEK2 CIC CREBBP CRKL CRLF2 CSDE1 CSF1R CSF3R CTCF CTLA4
Column: sj-docx-1-tam-10.1177_17588359241290482.docx-1-ABL1

Genes (99): ABRAXAS1 CCNQ CTNNB1 CUL3 CXCR4 CYLD CYSLTR2 DAXX DCUN1D1 DDR1 DDR2 DICER1 DIS3 DNAJB1 DNMT1 DNMT3A DNMT3B DOT1L DROSHA DUSP4 E2F3 EED EGFL7 EGFR EIF1AX EIF4A2 EIF4E ELF3 EMSY EP300 EPAS1 EPCAM EPHA3 EPHA5 EPHA7 EPHB1 ERBB2 ERBB3 ERBB4 ERCC2 ERCC3 ERCC4 ERCC5 ERF ERG ERRFI1 ESR1 ETV1 ETV4 ETV5 ETV6 EWSR1 EZH1 EZH2 FANCA FANCC FANCD2 FANCE FANCF FANCG FANCL FAS FAT1 FBXW7 FGF10 FGF14 FGF19 FGF23 FGF3 FGF4 FGF6 FGFR1 FGFR2 FGFR3 FGFR4 FH FLCN FLT1 FLT3 FLT4 FOXA1 FOXL2 FOXO1 FOXP1 FRS2 FUBP1 FYN GABRA6 GATA1 GATA2 GATA3 GATA4 GATA6 GID4 GLI1 GNA11 GNA13 GNAQ TENT5C
Column: sj-docx-1-tam-10.1177_17588359241290482.docx-1-CTNNA1

Genes (96): GPS2 GREM1 GRIN2A GRM3 GSK3B H1-2 H2BC5 H3-3A H3-3B H3-5 H3C1 H3C10 H3C11 H3C12 H3C13 H3C15 H3C2 H3C3 H3C4 H3C6 H3C7 H3C8 HDAC9 HGF HLA-B HNF1A HOXB13 HRAS HSD3B1 HSP90AA1 ICOSLG ID3 IDH1 IDH2 IFNGR1 IGF1R IGF2 IKBKE IKZF1 IL10 IL7R INHA INHBA INPP4A INPP4B INPPL1 INSR IRF2 IRF4 IRS1 IRS2 JAK1 JAK2 JAK3 JUN KDM5A KDM5C KDM6A KDR KEAP1 KEL KIT KLF4 KLHL6 KMT2A KMT2B KMT2C KMT2D KMT5A KNSTRN KRAS LATS1 LATS2 LMO1 LRP1B LYN LZTR1 MAGI2 MALT1 MAP2K1 MAP2K2 MAP2K4 MAP3K1 MAP3K13 MAP3K14 MAP3K4 MAPK1 MAPK3 MAPK8 MAPKAP1 MAX MCL1 MDC1 MDM2 MDM4 MED12
Column: sj-docx-1-tam-10.1177_17588359241290482.docx-1-GNAS

Genes (98): MEN1 MET MGA MITF MLH1 MPL MRE11 MSH2 MSH3 MSH6 MSI1 MSI2 MST1 MST1R MTOR MUTYH MYB MYC MYCL MYCN MYD88 MYOD1 NBN NCOA3 NEGR1 NF1 NF2 NFE2L2 NFKBIA NKX2-1 NKX3-1 NOTCH1 NOTCH2 NOTCH3 NOTCH4 NPM1 NRAS NSD1 NTHL1 NTRK1 NTRK2 NTRK3 NUF2 NUP93 NUTM1 PAK1 PAK3 PAK5 PAK6 PALB2 PARP1 PAX5 PAX8 PBRM1 PDCD1 PDCD1LG2 PDGFB PDGFRA PDGFRB PDK1 PDPK1 PGR PHOX2B PIK3C2B PIK3C2G PIK3C3 PIK3CA PIK3CB PIK3CD PIK3CG PIK3R1 PIK3R2 PIK3R3 PIM1 PLCG2 PLK2 PMAIP1 PMS1 PMS2 PNRC1 POLD1 POLE PPARG PPM1D PPP2R1A PPP4R2 PPP6C PRDM1 PRDM14 PREX2 PRKAR1A PRKCI PRKD1 PRKDC PRKN PRSS1 PRSS8 PTCH1
Column: sj-docx-1-tam-10.1177_17588359241290482.docx-1-MEF2B

Genes (99): COP1 PTP4A1 PTPN11 PTPRD PTPRS PTPRT QKI RAB35 RAC1 RAC2 RAD21 RAD50 RAD51 RAD51B RAD51C RAD51D RAD52 RAD54L RAF1 RANBP2 RARA RASA1 RB1 RBM10 RECQL RECQL4 REL RET RHEB RHOA RICTOR RIT1 RNF43 ROS1 RPS6KA4 RPS6KB2 RPTOR RRAGC RRAS RRAS2 RSPO1 RSPO2 RTEL1 RUNX1 RUNX1T1 RXRA RYBP SDHA SDHAF2 SDHB SDHC SDHD SESN1 SESN2 SESN3 SETD2 SF3B1 SH2B3 SH2D1A SHOC2 SHQ1 SLIT2 SLX4 SMAD2 SMAD3 SMAD4 SMARCA4 SMARCB1 SMARCD1 SMO SMYD3 SNCAIP SOCS1 SOS1 SOX10 SOX17 SOX2 SOX9 SPEN SPOP SPRED1 SPTA1 SRC SRSF2 STAG2 STAT3 STAT4 STAT5A STAT5B STK11 STK40 SUFU SUZ12 SYK TAF1 TAP1 TAP2 TBX3 WHR1
Column: sj-docx-1-tam-10.1177_17588359241290482.docx-1-PTEN

Genes (43): CCN6 NSD2 NSD3 SDCBP TCF3 TCF7L2 TEK TERT TET1 TET2 TGFBR1 TGFBR2 TMEM127 TMPRSS2 TNFAIP3 TNFRSF14 TOP1 TOP2A TP53 TP53BP1 TP63 TRAF2 TRAF7 TSC1 TSC2 TSHR U2AF1 UPF1 VEGFA VHL VTCN1 WWTR1 XIAP XPO1 XRCC2 YAP1 YES1 ZBTB2 ZFHX3 ZNF217 ZNF703 ZNRF3 ZRSR2
Column: sj-docx-1-tam-10.1177_17588359241290482.docx-1-TCEB1

Paper: PMC11500227
